Paper: PMC7212448
Gene lists read by software from the paper's tables and supplementary files (Rummagene). Names were converted to human gene symbols, whatever the organism studied; row order is not kept.

Column: Table_4.XLSX-Table_S4-Unnamed_20
Caption: compared with their paracancers, including nine increased and 45 decreased glycopeptides (Figure 4A and **Table S4**)  Click here for additional data file
Genes (30): ALCAM, APOH, C6, CES1, CLU, COL6A3, CP, DSC2, DSG2, ENPP1, ERLIN2, FGB, FGG, GRN, HP, ITGB1, ITIH3, KTN1, LAMP1, LAMP2, LRP1, NT5E, ORM1, OS9, PON1, PTGFRN, SERPIND1, THBS2, TNC, VTN

Column: Table_3.XLSX-Table_S3-Unnamed_4
Caption: at least five MS/MS spectral assignments (1110 glycopeptides) were considered for the quantitation analysis (**Table S3**)  Click here for additional data file
Genes (153): AADAC, ACP2, AHSG, ALCAM, ALPL, ANPEP, AOC3, APCS, APMAP, APOB, APOH, ARSL, ASAH1, ASPN, AZGP1, BGN, BTN3A3, C1QA, C3, C4A, C4B, C6, C7, C8A, C9, CALU, CD14, CD36, CD47, CD63, CDH2, CEACAM5, CERS2, CES1, CFH, CFHR1, CLPTM1, CLU, COL12A1, COL14A1, COL3A1, COL6A1, COL6A2, COL6A3, CP, CPVL, CTSD, CTSZ, DCN, DPP4, DSC2, DSG2, EGFR, EMC1, EMILIN1, ENPEP, ENPP1, ENTPD5, EPX, ERLIN2, ERO1A, F2, FBN1, FGB, FGG, FGL2, FKBP10, FMOD, FN1, GAA, GGH, GLG1, GPNMB, GRN, H6PD, HLA-DRA, HP, HPX, HRG, HSD11B1, HSP90B1, HSPG2, HYOU1, IGF2R, ITGA1, ITGAM, ITGAV, ITGB1, ITGB2, ITIH2, ITIH3, JCHAIN, KTN1, LAMA4, LAMB2, LAMC1, LAMP1, LAMP2, LGALS3BP, LMAN2, LMF2, LRP1, LUM, M6PR, MFAP4, MIA3, MPO, NID2, NPTN, NT5E, OGN, OLFML3, ORM1, ORM2, OS9, PCYOX1, PLD3, PLOD1, PLOD3, PON1, PON2, PON3, POSTN, PPT1, PSAP, PTGFRN, PXDN, RCN1, SCARB2, SEL1L, SERPINA1, SERPINC1, SERPIND1, SERPING1, STT3A, STT3B, SUSD2, TF, TFR2, TFRC, THBS1, THBS2, THY1, TNC, TOR1AIP2, TPP1, UGT1A4, UGT2B15, UGT2B7, VARS1, VCAN, VNN1, VTN

Column: Table_2.XLSX-Table_S2-Unnamed_19
Caption: HCC samples as well as their paracancer tissues within 1% false discovery rate (FDR) (**Table S2**)  Click here for additional data file
Genes (855): A1BG, A2M, AADAC, ABCA1, ABCA13, ABCA6, ABCB5, ACAP2, ACAT2, ACE, ACP2, ACTL6B, ACTR8, ADAM10, ADAMTS12, ADAMTS16, ADAMTS18, ADAMTS20, ADAMTSL4, ADAP2, ADCY2, ADGRA3, ADGRB3, ADGRE3, ADGRG6, ADGRL3, ADGRV1, ADH4, ADPRHL1, AEBP1, AFM, AGBL2, AGBL3, AGL, AGRN, AGTR1, AHSG, AK9, ALCAM, ALPL, ANAPC4, ANGPTL3, ANGPTL6, ANKHD1, ANKIB1, ANKRD6, ANO1, ANPEP, ANTXR1, AOC3, APCS, APLP2, APMAP, APOB, APOD, APOH, APPL2, ARHGAP42, ARHGEF19, ARHGEF4, ARL17A, ARSD, ARSL, ARVCF, ASAH1, ASGR1, ASPH, ASPN, ATAD3A, ATAD5, ATL3, ATP1A2, ATP1B1, ATP6V1C2, ATP7A, ATRN, ATRX, AZGP1, B3GALT6, BABAM1, BCAM, BCHE, BGN, BIVM, BLTP3A, BPTF, BRWD1, BTD, BTN3A3, C11orf24, C1QA, C1R, C1orf167, C2, C2CD3, C2orf15, C3, C4A, C4B, C4BPB, C5, C6, C7, C8A, C8B, C9, CA3, CACNA1C, CACNA2D1, CADM1, CADM2, CALR, CALU, CANT1, CAPN10, CASP8AP2, CASS4, CCDC144A, CCDC18, CCDC27, CCDC40, CCDC88C, CCL28, CCP110, CD14, CD163, CD180, CD22, CD276, CD302, CD36, CD44, CD47, CD63, CD68, CD74, CDC23, CDC50A, CDH18, CDH2, CDH5, CDHR2, CDHR5, CDK14, CDKL3, CEACAM1, CEACAM20, CEACAM5, CEACAM8, CELSR1, CEMIP2, CEND1, CENPF, CERS2, CERS4, CES1, CFAP61, CFB, CFH, CFHR1, CFHR3, CFHR5, CFI, CFP, CHD6, CHN2, CHRND, CHST13, CLASP2, CLEC12A, CLIP1, CLK1, CLN5, CLPTM1, CLPTM1L, CLTC, CLU, CLUL1, CMYA5, CNDP1, CNTN2, COL12A1, COL14A1, COL3A1, COL6A1, COL6A2, COL6A3, COLEC12, COLGALT1, COMP, COPA, CP, CPD, CPVL, CREG1, CRELD2, CRLF2, CRNKL1, CSDE1, CSF1, CSNK2A2IP, CST8, CTNND1, CTNND2, CTSA, CTSC, CTSD, CTSF, CTSL, CTSZ, CUL4B, CUL9, CYFIP2, CYP3A43, CYP4F22, DAB2, DCN, DDB1, DDX27, DDX46, DGKK, DHX57, DIDO1, DIRAS3, DISC1, DLEC1, DLG4, DMAC2, DNA2, DNAAF4, DNAH1, DNAH14, DNAH3, DNAH5, DNAI4, DNAJB9, DNTTIP1, DOCK6, DOT1L, DPAGT1, DPEP1, DPP4, DPP7, DPY19L4, DSC2, DSG2, DSP, DUS3L, DUSP5, DVL3, ECE1, ECM1, ECPAS, EDEM3, EGFR, EHBP1L1, ELANE, ELFN2, EMB, EMC1, EMILIN1, ENPEP, ENPP1, ENPP7, ENTPD1, ENTPD5, EPB41, EPB41L4B, EPCAM, EPN3, EPX, ERAP2, ERCC5, ERG, ERI2, ERICH3, ERLIN1, ERLIN2, ERO1A, ERVMER34-1, ETV7, F11R, F2, F2RL2, FABP7, FAM151A, FAM171B, FAM20A, FAM234A, FAP, FBN1, FBN3, FCGRT, FCN3, FGA, FGB, FGFR3, FGG, FGL2, FHAD1, FIG4, FKBP10, FKBP15, FKBP9, FLT1, FMOD, FN1, FNDC4, FOLR3, FOXN3, FRAS1, FREM3, FSIP2, GAA, GALNT1, GALNT17, GALNT3, GALNT5, GARIN2, GBA1, GCFC2, GEN1, GGH, GGNBP2, GGT1, GGT7, GGTLC1, GLB1, GLB1L3, GLG1, GLT8D1, GLTPD2, GNS, GOLGB1, GOLM2, GPAM, GPBP1L1, GPC1, GPC3, GPNMB, GRIK1, GRN, GUSB, GZMH, H6PD, HAGH, HAPLN4, HCAR3, HERC1, HEXA, HFM1, HGSNAT, HLA-A, HLA-B, HLA-C, HLA-DPB1, HLA-DRA, HLA-DRB1, HNRNPLL, HOXD1, HP, HPR, HPX, HRG, HRH2, HS2ST1, HS3ST2, HS3ST3A1, HSD11B1, HSD17B12, HSP90B1, HSPG2, HYDIN, HYOU1, ICAM1, ICAM3, ICOSLG, IFT38, IGF1R, IGF2BP1, IGF2R, IGSF8, IL4, IL7, IMPG1, INSR, IQCE, IQGAP1, ISG20L2, ITCH, ITGA1, ITGA3, ITGA5, ITGA6, ITGA9, ITGAM, ITGAV, ITGAX, ITGB1, ITGB2, ITGB5, ITGB6, ITGB7, ITIH2, ITIH3, ITPR1, ITPR2, JADE1, JAM3, JCHAIN, JMJD8, KBTBD12, KCNA10, KCNH2, KCNMA1, KCTD3, KDM3A, KDM6A, KDR, KIAA1210, KIF21B, KIF26B, KIF2A, KIF2C, KIF4B, KIT, KLF10, KLKB1, KNG1, KNL1, KRT3, KTN1, LAMA4, LAMA5, LAMB1, LAMB2, LAMC1, LAMC2, LAMP1, LAMP2, LDAF1, LEKR1, LEMD3, LGALS3BP, LGMN, LHX3, LIPA, LMAN2, LMBRD1, LMF2, LOXHD1, LRBA, LRFN3, LRG1, LRIG1, LRP1, LRP1B, LRP4, LRP6, LRP8, LRRC32, LRRC8C, LTBR, LTF, LTN1, LTV1, LUM, LUZP2, LUZP4, LVRN, M6PR, MACF1, MACO1, MACROD2, MAGEB10, MAGEE1, MAN1A1, MAN2B1, MAN2B2, MAP3K20, MAP3K21, MAP4K4, MASP1, MCCC1, MDC1, MECOM, MED1, MED16, MED4, MEIOB, MEIOC, MFAP4, MFGE8, MIA2, MIA3, MICAL3, MID1, MKRN2, MME, MMP23B, MMRN2, MOXD1, MPO, MPP7, MPZL2, MRC1, MRC2, MRPL3, MSANTD1, MSH5, MSH6, MST1, MTCL2, MUC16, MXRA5, MYH13, MYH15, MYH2, MYO18B, MYO1A, MYO1H, NAA16, NAAA, NACA2, NARF, NCKAP1, NCKAP5L, NCOA1, NCOR2, NCSTN, NDFIP2, NEB, NEBL, NFASC, NFRKB, NGLY1, NID2, NMT1, NNT, NOL8, NOMO1, NOMO2, NPAS3, NPTN, NRAP, NRCAM, NRG2, NRP1, NSD1, NSMCE1, NT5E, NTF4, NTM, NTN1, NUMA1, NUP210, NUP98, OGN, OLFM1, OLFML1, OLFML3, OR10J1, OR9K2, ORM1, ORM2, OS9, OTOP3, OXR1, P2RX4, P2RX7, P4HA1, P4HA2, PBXIP1, PCDHA10, PCDHAC1, PCLO, PCNT, PCSK7, PCYOX1, PDE4DIP, PDE6C, PDGFC, PECAM1, PECR, PEX3, PFKFB3, PHKB, PHLDB2, PHTF1, PHYHIPL, PIGB, PIGS, PIKFYVE, PITX2, PKN2, PLA2G4F, PLBD1, PLCB4, PLD3, PLOD1, PLOD2, PLOD3, PLPP2, PLPPR4, PLXNA1, PLXNB1, PLXNB2, PODN, POGLUT1, POLA1, POLR3A, PON1, PON2, PON3, POSTN, PPIL1, PPM1D, PPM1L, PPP1R9B, PPP2R3A, PPT1, PRAG1, PRELP, PRG4, PRKCSH, PRKD1, PROC, PRR14L, PRRX2, PSAP, PSMA3, PTGFRN, PTPRC, PTPRF, PTPRJ, PTPRO, PXDN, PZP, QRFPR, RABGAP1, RAD18, RAPH1, RASGRF2, RBM28, RBMY1F, RCC2, RCN1, RCN3, RELCH, RFPL2, RGPD8, RGS16, RGS22, RHOBTB2, RIC1, RICTOR, RIF1, RIPOR2, RPN1, RPN2, RPS6KC1, RSPH10B, RTF1, RTN3, SAMD13, SAP30BP, SATB1, SCARB2, SCHIP1, SCN7A, SCNN1A, SDAD1, SEL1L, SEMA3G, SEMA4C, SERPINA1, SERPINA10, SERPINA3, SERPINB2, SERPINC1, SERPIND1, SERPINF1, SERPING1, SETBP1, SEZ6L, SGCB, SGO2, SH3PXD2A, SHBG, SIGLEC9, SIRPB1, SKI, SLC35G5, SLC39A14, SLC46A1, SLC7A1, SLCO1B3, SLMAP, SMARCE1, SMO, SMURF1, SNAP91, SND1, SOD3, SORCS3, SORL1, SORT1, SPG11, SPTB, SQOR, SRCIN1, SRRM2, SRRM4, SSR1, SSR2, ST3GAL1, ST6GAL2, ST8SIA2, STAB1, STARD8, STK25, STOML3, STON1, STOX2, STS, STT3A, STT3B, STX8, SUMF1, SUMF2, SUN1, SUN2, SURF6, SUSD2, SYDE2, SYK, SYNGAP1, TAMALIN, TBC1D15, TCEA3, TCF4, TDRD6, TENM1, TEX264, TF, TFPI, TFR2, TFRC, THBS1, THBS2, THOC1, THY1, TIAM1, TIE1, TIMP1, TIMP3, TINAGL1, TKT, TLL1, TLR3, TM2D1, TM9SF3, TMC5, TMED9, TMEFF1, TMEM131, TMEM156, TMEM245, TMEM87A, TMEM87B, TMEM8B, TMOD1, TMTC3, TNC, TNFRSF9, TNIP2, TNRC6C, TOP2B, TOR1AIP1, TOR1AIP2, TOR1B, TP53TG5, TPP1, TPR, TRAK1, TRAP1, TRAPPC8, TRDMT1, TREX1, TRIP11, TRMT10C, TRPM7, TRPV3, TRRAP, TSHZ3, TSPAN6, TSPAN8, TTC3, TTN, TUFM, TXNDC15, U2SURP, UBAC1, UGP2, UGT1A10, UGT1A3, UGT1A4, UGT2B15, UGT2B7, UNC80, USP17L2, USP34, USP37, USP5, USP9Y, UTP25, VARS1, VASN, VCAN, VCL, VCPIP1, VNN1, VPS13C, VPS13D, VTN, VWA3B, VWF, WDPCP, WDR24, WDR46, WIPI1, WRN, WWC2, XRCC4, YWHAE, ZC3H13, ZFAT, ZFP90, ZMYM3, ZMYND11, ZMYND8, ZNF106, ZNF181, ZNF189, ZNF280D, ZNF383, ZNF445, ZNF473, ZNF609, ZNF728, ZNF79, ZRANB3, ZSCAN20, ZYG11A, ZZZ3

Column: Table_6.XLSX-Table_S6-A-Unnamed_20
Caption: 39 glycoproteins in low and high AFP of HCC tumors, respectively (Figure 5A and **Table S6**)  Click here for additional data file
Genes (24): ANPEP, APOH, BTN3A3, C4A, C8A, CLU, CP, FGG, FKBP10, HRG, HYOU1, ITGAV, ITIH3, JCHAIN, LAMP1, LAMP2, LGALS3BP, LMF2, OS9, PLOD1, PLOD3, STT3A, TFRC, VTN

Column: Table_6.XLSX-Table_S6-B-Unnamed_20
Caption: 39 glycoproteins in low and high AFP of HCC tumors, respectively (Figure 5A and **Table S6**)  Click here for additional data file
Genes (38): AADAC, AHSG, APCS, APMAP, APOH, AZGP1, CD36, CEACAM5, CFH, CLU, COL3A1, COL6A3, CTSD, DCN, EMILIN1, ENTPD5, EPX, FGB, FGG, H6PD, HSPG2, HYOU1, ITGAM, ITIH3, LAMP1, LAMP2, LGALS3BP, M6PR, NT5E, ORM1, OS9, PON1, PON2, TF, THBS2, TNC, TPP1, UGT2B15
